Paper: PMC4325918
Gene lists read by software from the paper's tables and supplementary files (Rummagene). Names were converted to human gene symbols, whatever the organism studied; row order is not kept.

Column: fncel-09-00030.nxml--Unnamed_1
Caption: in man OMIM 300067, and/or form a disordered, often thickened, CP (Barkovich et al., 20**1**)  Genes and human malformationsWDR622KIF5C2KIF2ADCHS1RELNTUBA12AFKRP
Genes (8): ASPM, EML1, EOMES, FKTN, FLNA, PAFAH1B1, TUBB2B, WDR62

Column: fncel-09-00030.nxml--Unnamed_2
Caption: in man OMIM 300067, and/or form a disordered, often thickened, CP (Barkovich et al., 20**1**)  Genes and human malformationsWDR622KIF5C2KIF2ADCHS1RELNTUBA12AFKRP
Genes (7): ADGRG1, ARFGEF2, CDK5RAP2, CENPE, DCX, NDE1, POMT1

Column: fncel-09-00030.nxml--Unnamed_3
Caption: in man OMIM 300067, and/or form a disordered, often thickened, CP (Barkovich et al., 20**1**)  Genes and human malformationsWDR622KIF5C2KIF2ADCHS1RELNTUBA12AFKRP
Genes (7): DYNC1H1, ERMARD, MCPH1, POMT2, TUBA1A, TUBA8, TUBB3

Column: fncel-09-00030.nxml--Unnamed_4
Caption: in man OMIM 300067, and/or form a disordered, often thickened, CP (Barkovich et al., 20**1**)  Genes and human malformationsWDR622KIF5C2KIF2ADCHS1RELNTUBA12AFKRP
Genes (6): ASPM, CPAP, FAT4, POMGNT1, TUBB3, TUBG1

Column: fncel-09-00030.nxml--Unnamed_5
Caption: in man OMIM 300067, and/or form a disordered, often thickened, CP (Barkovich et al., 20**1**)  Genes and human malformationsWDR622KIF5C2KIF2ADCHS1RELNTUBA12AFKRP
Genes (7): DCHS1, FKRP, KIF2A, KIF5C, RELN, TUBA4A, WDR62
